Paper: PMC4620293
Source: Rummagene, which extracts columns of genes from supplementary tables. Genes are given as human symbols even where the study used another organism, and not in the table's order.

Column: JIR2015-839684.nxml--Unnamed_0
Caption: circumstances and with different partners (Figure 4), in response to constitutive and inflammatory chemokines (**Table 5**)  Homeostatic and inflammatory chemokines (CK) and chemokine receptors (CKR) involved in cell mediated immune responses and their relevance for colocalization of the NK-cell subsets with other cells of the innate-dendritic cells (DC), monocytes, neutrophils, and adaptive (T cells) immune system. Colocalization of CD56+high, CD56+int, and CD56+high NK-cells with other immune cells is signaled in blue, green, and red, respectively. Black squares inside the cells indicate positive interactions of the CK and the CKR as well as the CKR expressing cells. CD56+int NK-cells are transitional NK-cells, whose properties are intermediate between those of CD56+high and CD56+low NK-cells. CD56+high and CD56+low NK-cells are both able to produce cytokines and chemokines, upon stimulation with monokines and target cell recognition, respectively. The CK produced by NK-cells (e.g., MIP-1α, MIP-1β, and RANTES) not only attracted proinflammatory monocytes (via CCR1 and CCR5), immature myeloid DC (via CCR1 and CCR5), Th1 cells, and CTL (via CCR5) but also activated neutrophils (via CCR1) to the sites of inflammation. The cytokines produced by the NK-cells (e.g., IFN-γ, TNF-α) activate monocytes, DC, neutrophils, and Th1/CTL, thereby potentiating the cell mediated immune responses. For instance, activated monocytes/DC are able to produce IFN-γ inducible cytokines—CXCL9 (MIG), CXCL10 (IP-10), and CXCL11 (I-TAC), which recruit more CXCR3 expressing cells (CD56+high NK-cells, Th1 cells, and CTL). In addition, CXCL8 (IL-8) produced in inflamed tissues by locally resident activated cells, such as macrophages, epithelial cells, and endothelial cells, recruits neutrophils, CD56+low NK-cells, and CTL, via interaction with CXCL1 and CXCL2Inflammatory (inducible)CCL-3 (MIP-1α)CCR1CCR2CCR5CCR6CXCR1CXCR2CXCR3CCR4CCR7CXCR4
Genes (6): KLRD1 B3GAT1 KIR2DS1 C11orf65 IL2RB SELL

Column: JIR2015-839684.nxml--Chemokine_receptors_expressed
Genes (10): CCR5 CXCR2 CCR4 CCR1 CXCR1 CCR6 CCR7 CXCR3 CCR2 CXCR4
